Source: Rummagene, which extracts columns of genes from supplementary tables. Genes are given as human symbols even where the study used another organism, and not in the table's order.

Genes (111): AFM, ALAD, ALB, AMY1A, APCS, APOB, APOF, APOL1, APOM, ARPC5, ATP5F1A, B2M, B4GAT1, BCHE, BST1, BTD, C18orf63, C1QB, C1R, C4A, C4B, CAMP, CCDC13, CCL14, CCL18, CCT4, CD248, CD84, CD93, CD99, CDH13, CDK5RAP2, CERT1, CETP, CFD, CFP, CKM, CSE1L, CSF1R, CSTA, CTSC, CTSS, DAG1, DDX20, DDX55, DNAH11, DSG2, ECHDC2, EFEMP1, EFEMP2, EIF4A1, EIF5, F11, F9, FAT2, FBLN5, FCGBP, FCGR3A, FCGR3B, FGFR4, FGG, FSTL1, GC, GLUD2, GP5, GSTP1, HBA1, HBA2, HEG1, HLA-B, HP, HSP90AA1, HSPA6, HYI, IGFBP6, IL1RAP, ITIH1, ITM2B, ITPR1, LAMP1, LOC102723407, LRG1, MADCAM1, MAN1C1, MGP, NME2, OIT3, ORM1, PCSK9, PLS1, POSTN, PRH1, PROC, PSAP, PTGDS, PTPRG, QPCT, RNASE1, RNASE4, SLPI, SNED1, STOM, SVEP1, TF, TGFB1, THBS4, TNC, TTR, UBB, VCAM1, YWHAG
Column: iovs-66-3-19.nxml-Table_1-Gene

Genes (1363): A1BG, A2M, AARS1, ABCA1, ABCB6, ABCB9, ABHD14B, ABI3BP, ACAA2, ACAN, ACLY, ACP1, ACSL4, ACTA2, ACTG1, ACTN1, ACTN2, ACTN4, ACTR1A, ACTR2, ACTR3, ADA2, ADAM10, ADAM15, ADAMDEC1, ADAMTS13, ADAMTS5, ADAMTS8, ADAMTSL2, ADAMTSL4, ADGRF5, ADGRG6, ADGRL4, ADH1B, ADH1C, ADH4, ADH5, ADIPOQ, AEBP1, AFM, AGK, AGRN, AGT, AHCY, AHSG, AHSP, AK1, AKAP12, AKAP9, AKR7A2, ALAD, ALB, ALCAM, ALDH16A1, ALDH1A1, ALDH9A1, ALDOA, ALDOB, ALOX12, ALOX5, AMBP, AMY1A, ANG, ANGPTL3, ANGPTL6, ANGPTL8, ANK1, ANPEP, ANTXR1, ANTXR2, ANXA1, ANXA2, ANXA6, ANXA7, AOC3, AP1B1, AP1M1, AP2A1, AP3B1, APCS, APEH, APLP1, APMAP, APOA1, APOA2, APOA4, APOA5, APOB, APOC1, APOC2, APOC3, APOC4, APOD, APOE, APOF, APOH, APOL1, APOM, APP, APPL2, APRT, AQR, ARF3, ARF4, ARF6, ARFGEF1, ARG1, ARHGAP1, ARHGAP45, ARHGAP6, ARPC1B, ARPC2, ARPC3, ARPC4, ARPC5, ARR3, ARRB1, ARSG, ASGR2, ASL, ASPH, ASPN, ASS1, ATF6B, ATP2A3, ATP5F1A, ATP5F1B, ATP5PO, ATP6AP1, ATP6AP2, ATP6V1A, ATP6V1B2, ATRN, AXL, AZGP1, AZU1, B2M, B3GNT2, B4GALT1, B4GAT1, B9D1, BAG1, BAIAP3, BANF1, BASP1, BCHE, BCL2L1, BIN2, BLMH, BLVRA, BLVRB, BMP1, BPGM, BPI, BPIFA1, BPIFB1, BST1, BTD, C18orf63, C1QA, C1QB, C1QC, C1QTNF3, C1QTNF5, C1R, C1RL, C1S, C1orf56, C2, C22orf31, C3, C3orf85, C4A, C4B, C4BPA, C4BPB, C5, C6, C6orf120, C7, C8A, C8B, C8G, C9, CA1, CA2, CA6, CACNA2D1, CADM1, CALD1, CALM1, CALML5, CALR, CALU, CAMP, CAND1, CANT1, CANX, CAP1, CAPN1, CAPN2, CAPNS1, CAPZA1, CAPZB, CARHSP1, CASP14, CASP6, CASS4, CAST, CAT, CAVIN2, CC2D1B, CCDC126, CCDC13, CCIN, CCL14, CCL18, CCL5, CCN2, CCN5, CCS, CCT2, CCT3, CCT4, CCT5, CCT6A, CCT7, CCT8, CD109, CD14, CD163, CD248, CD34, CD36, CD44, CD55, CD59, CD5L, CD81, CD84, CD9, CD93, CD99, CDC37, CDC42, CDH1, CDH11, CDH13, CDH15, CDH17, CDH19, CDH2, CDH23, CDH5, CDH6, CDHR2, CDHR5, CDK5RAP2, CDKL3, CEMIP, CERT1, CES1, CETP, CFB, CFD, CFH, CFHR1, CFHR2, CFHR3, CFHR4, CFHR5, CFI, CFL1, CFP, CGREF1, CHGA, CHGB, CHI3L1, CHIT1, CHL1, CHMP4B, CHMP6, CHRDL1, CHRDL2, CHST12, CHST15, CHST3, CHST9, CILP, CILP2, CKB, CKM, CLEC11A, CLEC3B, CLIC1, CLIC4, CLSTN1, CLSTN3, CLTC, CLU, CMPK1, CNDP1, CNDP2, CNN2, CNTN1, COL11A2, COL12A1, COL14A1, COL15A1, COL18A1, COL1A1, COL3A1, COL5A1, COL6A1, COL6A2, COL6A3, COLEC10, COLEC11, COMP, COPA, COPB2, COPS5, COPS6, CORO1A, CORO1B, CORO1C, CORO7, CP, CPB2, CPN1, CPN2, CPPED1, CPQ, CPS1, CRBN, CRELD1, CRHBP, CRIP1, CRIP2, CRISP3, CRISPLD2, CRKL, CRP, CRTAC1, CRYL1, CSE1L, CSF1, CSF1R, CSPG4, CSRP1, CST3, CST6, CSTA, CSTB, CTBS, CTSA, CTSB, CTSC, CTSD, CTSF, CTSG, CTSH, CTSS, CTTN, CUTA, CXCL12, CYB5R3, CYFIP1, CZIB, DAG1, DARS1, DBH, DBN1, DBNL, DCD, DCHS1, DCN, DCTN2, DCTN3, DDB1, DDI2, DDRGK1, DDX20, DDX39B, DDX46, DDX55, DEFA1, DEFA4, DEFA5, DERA, DIPK2A, DKK3, DMBT1, DMKN, DMTN, DNAAF1, DNAH11, DNAJA2, DNAJB11, DNM1L, DNM2, DPEP2, DPM1, DPP4, DPT, DSC1, DSC2, DSC3, DSG1, DSG2, DSP, DST, DSTN, DYNC1H1, DYNLL2, EBI3, ECHDC2, ECM1, ECM2, EEF1A1, EEF1B2, EEF1D, EEF1G, EEF2, EFEMP1, EFEMP2, EHD1, EHD3, EIF2S1, EIF3B, EIF3E, EIF3J, EIF3L, EIF4A1, EIF4G2, EIF5, EIF5A, EIF6, ELANE, ELOB, EMILIN1, EMILIN2, ENG, ENO1, ENO2, ENO3, ENPP2, ENTPD5, EPB41, EPB41L2, EPB42, ERAP1, ERBIN, ERCC6, ERP44, ESD, ETF1, EXT1, EXT2, F10, F11, F11R, F12, F13A1, F13B, F2, F5, F7, F8, F9, FABP5, FAF1, FAH, FAM20A, FAM20C, FAM3C, FAP, FASN, FAT1, FAT2, FAT4, FBLN1, FBLN2, FBLN5, FBLN7, FBN1, FBN3, FBP1, FBXO7, FCAMR, FCGBP, FCGR2A, FCGR3A, FCGR3B, FCN1, FCN2, FCN3, FCRL5, FDPS, FEN1, FERMT3, FETUB, FGA, FGB, FGD3, FGFBP2, FGFR1, FGFR4, FGG, FGL1, FGL2, FHL1, FHOD1, FKBP1A, FLG, FLG2, FLII, FLNA, FLNB, FLT4, FN1, FN3K, FREM2, FSCN1, FSTL1, FTCD, FUBP1, FUCA1, FUCA2, FUT1, FYB1, G3BP1, G6PD, GALC, GALNT2, GANAB, GAPDH, GAPVD1, GAS6, GBE1, GC, GCLM, GDF2, GDI1, GDI2, GET3, GGH, GKN1, GLIPR2, GLO1, GLRX3, GLTPD2, GLUD2, GM2A, GMDS, GMFG, GMPPA, GMPR, GNAI2, GNAQ, GNB1, GNPTG, GOLM1, GOLM2, GP1BA, GP1BB, GP5, GP6, GP9, GPD1, GPLD1, GPNMB, GPS1, GPX1, GPX3, GRB2, GRHPR, GRN, GSN, GSPT2, GSR, GSS, GSTO1, GSTP1, GTPBP2, GUCY1B1, H1-4, H2AC4, H2BC12, H3C1, H4C1, H6PD, HABP2, HAGH, HAMP, HBA1, HBA2, HBB, HBD, HBG1, HBG2, HEG1, HEXA, HEXB, HGFAC, HGS, HINT1, HK1, HLA-A, HLA-B, HLA-C, HMCN2, HMGB1, HNRNPC, HNRNPD, HNRNPF, HNRNPK, HNRNPU, HP, HPCAL1, HPR, HPRT1, HPSE, HPX, HRG, HRNR, HS1BP3, HSD17B4, HSP90AA1, HSP90AB1, HSP90B1, HSPA1A, HSPA4, HSPA5, HSPA6, HSPA8, HSPB1, HSPD1, HSPE1, HSPG2, HSPH1, HTRA1, HYAL1, HYI, HYOU1, ICAM1, ICAM2, ICOSLG, IDH1, IDH2, IGF1, IGF2, IGF2R, IGFALS, IGFBP1, IGFBP2, IGFBP3, IGFBP4, IGFBP5, IGFBP6, IGFBP7, IGH, IGK, IGL, IGLL1, IHH, IL1RAP, IL6ST, ILK, IMPA1, INF2, INHBB, INHBC, INHBE, IPO5, IPO9, IQGAP1, IQGAP2, ISLR, ISM1, ISM2, ITGA1, ITGA11, ITGA2, ITGA2B, ITGA5, ITGA6, ITGAM, ITGB1, ITGB2, ITGB3, ITIH1, ITIH2, ITIH3, ITIH4, ITLN1, ITM2B, ITPR1, JCHAIN, JMJD6, KCTD12, KIF5B, KITLG, KLKB1, KNG1, KPNA6, KPNB1, KRT1, KRT10, KRT14, KRT16, KRT17, KRT18, KRT2, KRT23, KRT5, KRT6A, KRT6B, KRT8, KRT86, KRT9, KRTDAP, KSR2, LAMA2, LAMB1, LAMB2, LAMC1, LAMP1, LAMP2, LARS1, LASP1, LBP, LCAT, LCN1, LCN2, LCP1, LCP2, LDHA, LDHB, LDLR, LECT2, LGALS1, LGALS3BP, LGALS7, LGALSL, LGMN, LILRA3, LILRB2, LILRB5, LIMS1, LIPC, LIPG, LMAN2, LMNA, LOC102723407, LOC102724971, LPA, LPL, LRBA, LRG1, LRP1, LRRC15, LRRFIP1, LSM1, LSM2, LSR, LTA4H, LTBP1, LTBP2, LTBP4, LTF, LUM, LY6G6F, LYPLA1, LYVE1, LYZ, MACF1, MADCAM1, MAN1A1, MAN1C1, MAN2A1, MAN2A2, MAPK1, MAPRE1, MAPRE2, MARCO, MASP1, MASP2, MAT2B, MATN2, MBL2, MCAM, MCOLN3, MDH1, MDH2, MED23, METRNL, METTL25B, MFAP4, MFAP5, MFGE8, MGAT1, MGAT2, MGLL, MGP, MIF, MINPP1, MMP14, MMP19, MMP2, MMP3, MMP8, MMP9, MMRN1, MMRN2, MNAT1, MNDA, MOB1B, MORC1, MPIG6B, MPO, MPP1, MPST, MRC1, MRC2, MSN, MST1, MTHFD1, MYBPC3, MYH14, MYH7, MYH9, MYL12B, MYL3, MYL6, MYL9, MYLK, MYOC, NACA, NAGK, NAGLU, NAMPT, NAP1L1, NAPA, NAPSA, NASP, NBEAL2, NCAM1, NCAN, NDST3, NELL2, NEO1, NEXN, NHERF1, NID1, NID2, NIF3L1, NKX2-5, NME1, NME2, NME3, NOMO3, NOTCH1, NOTCH2, NOTCH3, NOTCH4, NOTUM, NPC2, NPEPPS, NPM1, NPNT, NPTX2, NPTXR, NRCAM, NRDC, NRGN, NRP1, NRP2, NSF, NSFL1C, NTS, NUCB1, NUCB2, NUCLEOLIN, NUP188, NUTF2, OAF, OGN, OIT3, OLFM1, OLFM2, OLFML1, OLFML3, OMD, ORM1, ORM2, OSTF1, OXSR1, P3H1, P4HB, PABPC1, PACSIN2, PADI4, PAEP, PAFAH1B2, PAFAH1B3, PAIP1, PAM, PAPLN, PAPPA, PARK7, PARVB, PCBP1, PCBP2, PCDH1, PCDH12, PCDH18, PCDH19, PCDH9, PCDHGA10, PCDHGC3, PCMT1, PCOLCE, PCOLCE2, PCSK1N, PCSK6, PCSK9, PCYOX1, PCYOX1L, PDCD6, PDE5A, PDGFA, PDGFB, PDGFC, PDGFRB, PDIA3, PDIA4, PDIA5, PDIA6, PDLIM1, PDLIM5, PDLIM7, PEBP4, PECAM1, PEPD, PF4, PF4V1, PFKL, PFKP, PFN1, PGAM1, PGD, PGK1, PGLYRP1, PGLYRP2, PGRMC1, PI16, PIGR, PIP, PIP4K2A, PITHD1, PKLR, PKM, PLA1A, PLA2G2A, PLA2G7, PLAT, PLCB2, PLCH1, PLD4, PLEC, PLEK, PLEKHO2, PLG, PLS1, PLTP, PLXDC1, PLXDC2, PLXNB1, PLXNB2, PM20D1, PMEL, PNP, PODXL, PON1, PON3, POSTN, PPA1, PPBP, PPIA, PPIB, PPIC, PPM1A, PPP1CA, PPP1R2, PPP1R9B, PPP2CB, PPP2R1A, PRAP1, PRDX1, PRDX2, PRDX3, PRDX4, PRDX5, PRDX6, PREX1, PRG2, PRG4, PRH1, PRKAR2B, PRKCA, PRKCB, PRKCD, PRKCSH, PRKDC, PRKG1, PRNP, PROC, PROCR, PROS1, PROZ, PRPF8, PRPS1, PRPSAP2, PRTN3, PRUNE1, PSAP, PSG1, PSG3, PSG4, PSMA1, PSMA2, PSMA3, PSMA4, PSMA5, PSMA6, PSMA7, PSMB1, PSMB2, PSMB3, PSMB4, PSMB5, PSMB6, PSMB8, PSMB9, PSMC1, PSMC2, PSMC3, PSMC4, PSMC5, PSMC6, PSMD1, PSMD2, PSMD3, PSMD4, PSMD5, PSME1, PSME2, PTGDS, PTGES3, PTPN12, PTPN6, PTPRF, PTPRG, PTPRJ, PTPRK, PTPRS, PTPRZ1, PTX3, PURB, PVR, PXDN, PYGB, PYGL, PZP, QPCT, QSOX1, QSOX2, RAB10, RAB11B, RAB14, RAB18, RAB1B, RAB27B, RAB3GAP2, RAB5C, RAB6A, RAB7A, RAB8A, RABGGTA, RAC1, RAC2, RAD23A, RAD23B, RALB, RAN, RANBP1, RANGAP1, RAP1A, RAP1B, RAP1GAP2, RAPGEF2, RARRES2, RASGRP2, RBBP9, RBP4, RCN1, REG1A, RELN, RETN, RHOA, RHOG, RNASE1, RNASE4, RNF123, RNH1, RNPEP, ROCK1, RPIA, RPL10A, RPL11, RPL22, RPL27, RPL29, RPL8, RPLP0, RPLP1, RPLP2, RPS10, RPS15A, RPS16, RPS17, RPS2, RPS3, RPS5, RPS7, RPS9, RPSA, RSU1, RTN4RL2, RUVBL1, RUVBL2, S100A11, S100A12, S100A4, S100A6, S100A7, S100A8, S100A9, SAA1, SAA2, SAA4, SAFB, SAR1A, SASH3, SBSN, SCG2, SCG3, SCGB3A1, SCGB3A2, SCRN1, SDF4, SEC23A, SELENBP1, SELENOP, SELL, SELP, SELPLG, SERPINA1, SERPINA10, SERPINA11, SERPINA3, SERPINA4, SERPINA5, SERPINA6, SERPINA7, SERPINB1, SERPINB3, SERPINC1, SERPIND1, SERPINE1, SERPINE2, SERPINF1, SERPINF2, SERPING1, SET, SFN, SFTPA2, SFTPB, SGTA, SH3BGRL3, SHBG, SHH, SKAP2, SKP1, SLC2A1, SLC2A3, SLC3A2, SLC4A1, SLPI, SNAP23, SNCA, SND1, SNED1, SOD1, SOD2, SOD3, SORD, SORL1, SPARC, SPARCL1, SPATA22, SPATA33, SPG11, SPON1, SPON2, SPP1, SPP2, SPRR2E, SPTA1, SPTAN1, SPTB, SPTBN1, SRC, SRGN, SSC4D, SSC5D, ST13, ST3GAL6, STAB1, STAB2, STAT3, STAT5B, STIP1, STK24, STOM, STX11, STXBP2, SUCLG1, SUGT1, SULT1A3, SUSD5, SVEP1, SYK, TAC3, TAGLN2, TALDO1, TANGO2, TAOK3, TBC1D23, TCAP, TCN2, TCP1, TF, TFF3, TFPI, TFRC, TGFB1, TGFB1I1, TGFBI, TGFBR3, TGM2, TGOLN2, THBS1, THBS3, THBS4, TIMP1, TIMP2, TIMP3, TINAGL1, TLN1, TMEM212, TMOD3, TNC, TNIK, TNNC1, TNNC2, TNNI2, TNXB, TOR3A, TPI1, TPM1, TPM3, TPM4, TPP1, TPP2, TRAP1, TREM2, TREML1, TRHDE, TSKU, TTN, TTR, TUBA1C, TUBA3E, TUBA4A, TUBA8, TUBB, TUBB1, TUBB4B, TUT4, TWSG1, TXN, TXNDC5, TYMP, UBA1, UBA3, UBA5, UBA7, UBAC1, UBASH3B, UBB, UBE2L3, UBE2M, UBE2N, UBE2O, UBE2R2, UBR4, UGGT1, UGP2, UMOD, UNC13D, UNC45A, USP14, USP15, USP5, USP9X, UXS1, VASN, VASP, VAT1, VCAM1, VCAN, VCL, VCP, VGF, VIM, VMO1, VNN1, VPS13A, VPS35, VSIG4, VTN, VWF, WARS1, WDR1, WDR44, XPNPEP1, XPO7, XRCC6, XYLT2, YARS1, YOD1, YWHAB, YWHAE, YWHAG, YWHAH, YWHAQ, YWHAZ, ZG16, ZG16B, ZNF99, ZYX
Column: iovs-66-3-19_s003.xlsx-2_Total_identified_proteins-Unnamed_2

Genes (45): ALAD, ALB, APCS, B2M, B4GAT1, BCHE, BTD, C18orf63, C1QB, CD84, CD99, CFP, CSTA, CTSS, DAG1, DDX20, DNAH11, DSG2, EIF5, F11, F9, FAT2, FBLN5, FCGR3B, FGFR4, FGG, FSTL1, GLUD2, GP5, GSTP1, HEG1, IL1RAP, ITIH1, ITPR1, LAMP1, MAN1C1, MGP, NME2, PCSK9, PTGDS, PTPRG, RNASE4, SNED1, TGFB1, TTR
Column: iovs-66-3-19_s003.xlsx-3_XFG_vs_XFS_diff_prot-Unnamed_1

Genes (50): AFM, APCS, APOF, ATP5F1A, C1QB, C1R, C4A, C4B, CAMP, CCDC13, CCT4, CDH13, CDK5RAP2, CETP, CFP, CSTA, CTSC, DDX55, DNAH11, ECHDC2, EFEMP2, EIF4A1, EIF5, FAT2, FCGBP, FGFR4, FGG, GLUD2, GP5, HBA1, HBA2, HLA-B, HP, HSP90AA1, HSPA6, HYI, IGL, ITPR1, LRG1, MADCAM1, ORM1, PRH1, PROC, PSAP, SVEP1, TF, TGFB1, THBS4, TTR, UBB
Column: iovs-66-3-19_s003.xlsx-4_XFG_vs_ARC_diff_prot-Unnamed_1

Genes (53): AMY1A, APOB, APOF, APOL1, APOM, ARPC5, B2M, B4GAT1, BST1, C1R, C4A, C4B, CAMP, CCDC13, CCL14, CCL18, CD248, CD93, CD99, CERT1, CFD, CKM, CSE1L, CSF1R, DAG1, DNAH11, EFEMP1, FBLN5, FCGBP, FCGR3A, GC, HBA1, HBA2, HEG1, IGFBP6, IGL, ITM2B, LAMP1, LOC102723407, MGP, NME2, OIT3, ORM1, PLS1, POSTN, QPCT, RNASE1, SLPI, SNED1, STOM, TNC, VCAM1, YWHAG
Column: iovs-66-3-19_s003.xlsx-5_XFS_vs_ARC_diff_prot-Unnamed_1

Genes (16): C1R, CAMP, EIF4A1, EIF5, FGFR4, FGG, GP5, HP, HSPA6, MADCAM1, PLS1, PROC, PSAP, SVEP1, TF, THBS4
Column: iovs-66-3-19_s003.xlsx-6_Phase_I-Mendelian_randomization_in_phase_I

Genes (17): AHSG, APOA4, C3, CCS, CRP, FBLN1, FGFR3, HTRA2, NTN1, SERPINC1, STMN4, TMEM9, TNC, TNF, TTR, VEGFA, VWF
Column: iovs-66-3-19_s003.xlsx-7_Phase_II-Mendelian_randomization_in_phase_II

Paper: PMC11905629
